Source: Rummagene, which extracts columns of genes from supplementary tables. Genes are given as human symbols even where the study used another organism, and not in the table's order.

Genes (148): ABCA13 ADAMTSL4 ADGRB3 AHDC1 AKR7A3 ALPK2 ANGEL2 APCDD1L APLF APLP2 ARHGDIB ARHGEF40 ARHGEF7 ARVCF ATAD2B ATG14 BIRC6 C10orf95 C16orf96 C5orf22 CACNA1B CAPN9 CCAR1 CCDC86 CCR5 CDC42EP5 CDK17 CFHR1 CLNK CNKSR3 CYP2C18 DCHS1 DDX1 DENND3 DNAH11 DNAH2 DVL2 ECT2L EPHA1 EPM2AIP1 EXO1 FAABTP FAM161A FCHO2 FLG GABRG1 GALR1 GCAT GCGR GK5 GLTP GPBP1L1 GPRC6A GRIN3B HHATL HOXD1 HPGD HSPB8 HYAL1 IFT172 IQCE ITIH2 JAG2 KCP KDM6B KLHL30 LARP1 LGI3 LMTK1 LRP10 LRRC41 LYST MAGEL2 MAN1C1 MAP3K9 MCM5 MED16 MFSD12 MRC2 MRE11 MUTYH MYH6 MYOM2 NAGA NEB NFE2L1 NOXO1 OLFML2B OTUD3 PACSIN2 PDE4D PHC3 PHLDB1 PHLPP1 PICK1 PKD1L3 PLCB2 PLCG2 PLD1 PLXNA1 POR PPEF2 PRKCB PRMT2IP PSEN1 RAP1GAP RBMS1 RRP12 RUFY3 SENP5 SEPTIN7 SETD2 SIDT2 SIRT4 SLC30A3 SMIM29 SNTG2 SPHKAP SPTY2D1 STAC2 STXBP5L SYT8 SZT2 TIAM2 TM6SF2 TMEM178A TMEM63C TMTC3 TOP3A TRAF6 TRAFD1 TRIP12 TRPC4AP TRPM4 TRPM8 TTLL3 TTPA UBN1 USP54 VIM VWA5A XPC ZDHHC23 ZDHHC5 ZNF234 ZNF48 ZNF500 ZNF672
Column: mmc1.docx-0-Gene
Caption: Supplementary Material

Genes (14): EIF3J ESF1 GPRC5D GPRC6A HPGD NAV1 RXFP4 SF3A2 SMG8 SOX8 TGM7 TNFRSF10C TSGA10IP ZRANB1
Column: mmc1.docx-1-Gene
Caption: Supplementary Material

Paper: PMC5418620
